Paper: PMC9184526
Gene lists read by software from the paper's tables and supplementary files (Rummagene). Names were converted to human gene symbols, whatever the organism studied; row order is not kept.

Column: fcell-10-824938.nxml--Immune_cell
Caption: dendritic cell, and T cells including Treg, Th1, Th2, Tfh, and CD8+ T cell (**Table2**)  Correlation analysis between MELK and biomarkers of immune cells in HCC by the GEPIA databaseB cellCD79ACD70CD86CD8+ T cellCD8BTreg cellsCCR8STAT5BTGFB1Th1STAT1STAT4Th2GATA3STAT5ASTAT6TfhCD185CD278Th17IL23RCD196M1 macrophageIRF5PTGS2M2 macrophageVSIG4MS4A4ANeutrophilITGAMCCR7Dendritic cellHLA-DRAHLA-DPA1CD1CNRP1ITGAXMonocyteCCL2CD68Natural killer cellsKIR2DS4XCL1XCL2
Genes (33): STAT1 ITGAM STAT5A ITGAX XCL2 CCR8 CD79A CD8B NRP1 CCR6 STAT5B CD70 CXCR5 HLA-DRA CD68 IL23R CCR7 CCL2 STAT4 MS4A4A IRF5 KIR2DS4 HLA-DPA1 ICOS TGFB1 CD1C STAT6 CD86 CD8A XCL1 PTGS2 VSIG4 GATA3
